Source: Rummagene, which extracts columns of genes from supplementary tables. Genes are given as human symbols even where the study used another organism, and not in the table's order.

Genes (125): IGFBP7, PTGER2, CSF2, GDF15, PTBP1, PIGF, IL1B, ITPKA, TNFRSF10C, TUBGCP2, IL13, TNFRSF1A, BMP6, CCL3, PAPPA, ANGPT1, IL15, FGF1, IGFBP3, FGF7, VGF, VEGFC, IL2, ICAM1, CSF2RB, PTGES, CST4, NRG1, SEMA3F, CXCL12, MMP14, CCL3L1, IGFBP5, MMP1, ESM1, IGFBP1, ETS2, EDN1, CD55, JUN, ACVR1B, CCL8, CXCL1, IL32, PLAUR, CCL2, ANG, KITLG, VEGFA, CTSB, SERPINB4, AXL, EREG, ITGA2, TNF, MIF, CCL1, CCL4, TIMP2, CCL13, LCP1, IGFBP4, FGF2, CXCL16, TNFRSF11B, CXCL8, IL7, GEM, GMFG, EGF, AREG, MMP13, CXCL2, PLAU, PLAT, IGFBP6, MMP3, SELPLG, HMGB1, IL6ST, CXCL3, MMP2, BMP2, CCL5, SCAMP4, MMP10, CCL24, ICAM3, PGF, CCL26, IL18, C3, CXCL10, FAS, IQGAP2, IL6, IGFBP2, MMP9, IL10, HGF, DKK1, CSF1, MMP12, WNT2, NAP1L4, IL1A, SPP1, WNT16, CCL7, IGF1, ANGPTL4, CTNNB1, INHA, SPX, TNFRSF1B, RPS6KA5, CCL16, EGFR, BEX3, PECAM1, SERPINE2, SERPINE1, CCL20, CD9, CXCR2
Column: 43587_2025_886_MOESM3_ESM.xlsx-Table_6_Gene_sets-SenMayo

Genes (276): ALOX15B, LIMA1, CDKN1A, DUSP3, SENP7, STAT5B, E2F1, CENPA, EPHA3, TFAP4, STK32C, ACLY, MAGOHB, POU5F1, WWP1, ARPC1B, SIX1, HMGB1, ZNF148, LEO1, TNFSF13, KCNJ12, DLX2, ITPK1, PAK4, AXL, BCL6, HDAC4, CBX7, HEPACAM, PROX1, FOS, AAK1, MAPK12, TLR3, SIRT6, ITSN2, SLC13A3, ASF1A, PRKCH, ING1, CDKN1B, LIMK1, NOX4, IGFBP5, SOCS1, USP1, CKB, STK40, OTX2, DHX9, KDM5B, GLB1, TRPM8, PSMB5, PBRM1, TBX2, SOX5, BRAF, RUVBL2, RAD21, HSPA5, MAP2K7, SORBS2, SFN, WNT2, NEK6, MCRS1, IL1A, ABI3, NUAK1, RNASEL, BMI1, BRCA1, MOB3A, SGK1, CXCL8, PIK3C2A, SIRT1, PTTG1, CDKN2B, MORC3, SENP2, NEK1, DEK, RSL1D1, TERF2, ING2, NOTCH3, NANOG, P3H1, SOX2, HK3, SPOP, MAP3K6, MAGOH, MCL1, AKT1, SYK, SMARCB1, MAP3K7, MYLK, SLC16A7, PDIK1L, SENP1, MXD4, NTN4, DUSP16, ETS1, BHLHE40, CDKN1C, SREBF1, RBP2, PKM, TPR, EZH2, XAF1, TMSB4X, TACC3, IGFBP6, FBXO31, CPEB1, TGFB1I1, PDCD10, BLVRA, MMP9, CSNK2A1, MYC, WRN, PCGF2, PDZD2, TERT, AGT, EHF, SIN3B, GAPDH, CSNK1A1, TYK2, ID4, RBX1, PSMD14, ERRFI1, PNPT1, IRF3, WT1, FASTK, MVK, HIVEP1, RB1, UBTD1, GRK6, TXNIP, BAG3, MECP2, LATS1, CBX8, MAPKAPK5, DDB2, SERPINE1, AKR1B1, NEK4, PPM1D, PLA2R1, YPEL3, PIM1, SNAI1, CDKN2AIP, GKN1, LGALS3, SMG1, PIAS4, PATZ1, MAD2L1, FOXM1, NR2E1, CAVIN1, CDK2AP1, HJURP, ASPH, MAP2K3, DGCR8, DPY30, YAP1, BTG3, VEGFA, PRMT6, RAF1, HSPB2, GNG11, MAP4K1, MAP2K1, WNT16, PML, ZFP36, CDK1, MATK, EWSR1, ZMAT3, PEBP1, TFDP1, RPS6KA6, KL, SPIN1, ATM, TRIM28, IRF5, SMARCA4, SOD1, SRSF1, SIK1, VENTX, SELENOH, IRF7, BLK, TNFSF15, PIK3R5, CIP2A, MAGEA2, CCN1, HRAS, DHCR24, G6PD, IGFBP3, CDK18, KSR2, TP53, PRKCD, CCND1, PDPK1, NDRG1, SMURF2, NADK, SRC, CTNNAL1, TXN, CDK6, CEBPB, CAV1, ENDOG, MAP2K6, MAP2K2, SP1, RUNX1, AURKA, CDK4, IGFBP1, ETS2, FXR1, MDH1, HDAC1, ADCK5, ID1, SUPT5H, PPM1B, CDKN2A, NINJ1, AR, CXCL1, CHEK1, PRPF19, MAPK14, POT1, PEX19, ATF7IP, FOXO3, ITGB4, KDM4A, PMVK, NFE2L2, GATA4, BRD7, MAST1, TOP1, ITPKB, TP63, IFNG
Column: 43587_2025_886_MOESM3_ESM.xlsx-Table_6_Gene_sets-CellAge

Genes (306): HMGB2, GTF2H2, GHRHR, CSNK1E, XRCC5, FLT1, AGPAT2, TRAP1, TFAP2A, PIN1, CREB1, GHR, NBN, TXN, PTGS2, HSPD1, PRDX1, SP1, SERPINE1, HDAC3, PARP1, BAK1, APEX1, POLA1, HOXB7, PTPN11, PIK3R1, IL7R, GCLM, PRKCA, PPP1CA, HESX1, ERCC6, A2M, RECQL4, IL2, CTNNB1, HOXC4, STAT5A, HSPA9, TBP, YWHAZ, POU1F1, NCOR2, MTOR, ADCY5, ABL1, EEF1E1, TRPV1, DGAT1, PAPPA, PCNA, BMAL1, UCP3, NFE2L2, TERF2, SQSTM1, FOXM1, AGTR1, CDC42, HSP90AA1, SUN1, APOC3, MAPK3, ERCC8, EPOR, SIRT3, ZMPSTE24, KCNA3, NFKB2, PPARA, MAPK8, ERCC3, GSK3A, PTPN1, FGFR1, CAT, FOS, TNF, HIF1A, PLCG2, CEBPB, MSRA, BRCA2, FEN1, PON1, PTK2B, FOXO4, ERCC2, TP63, TP53, RET, AIFM1, GH1, PCK1, DLL3, PDGFRB, TERT, POLG, JUND, NCOR1, S100B, PML, UBB, CHEK2, EMD, CDK1, INSR, PPM1D, LEPR, ATR, TOP2A, EEF1A1, DBN1, MAPK9, FGF23, TERF1, RAD52, BUB3, BMI1, CREBBP, IGF1, HSPA8, ATP5PO, TPP2, MLH1, RB1, JUN, IGF2, MT1E, EPS8, PIK3CB, AKT1, POLD1, SOD1, PPARG, TP53BP1, MAPT, CLOCK, EGFR, MAPK14, HSPA1A, NUDT1, PEX5, ESR1, XPA, JAK2, FAS, FGF21, EGF, RICTOR, MDM2, FOXO3, LRP2, GSK3B, CLU, TCF3, GSR, NRG1, RGN, GCLC, NGFR, IRS1, ARHGAP1, STAT5B, CDKN1A, H2AX, CETP, LMNB1, SLC13A1, HTRA2, PYCR1, HSF1, HRAS, SSTR3, UCP2, CCN2, IL6, PMCH, SOD2, CDK7, TGFB1, MIF, GSTA4, IFNB1, HDAC2, HBP1, KL, STUB1, PRKCD, CISD2, NFKB1, RELA, HIC1, E2F1, SIN3A, MAX, PPARGC1A, GPX4, BSCL2, GRN, PROP1, HDAC1, TAF1, BLM, MXI1, FOXO1, STAT3, PLAU, APTX, EGR1, TFDP1, POLB, GHRH, SST, EIF5A2, UCHL1, GDF11, SOCS2, AR, TOP2B, SIRT6, IGFBP3, PSEN1, IRS2, NFKBIA, ATM, IKBKB, XRCC6, STK11, NR3C1, SDHC, GRB2, C1QA, UCP1, SPRTN, GPX1, VEGFA, CTF1, TP73, ERCC5, PIK3CA, SHC1, IL7, EP300, LMNA, BRCA1, PDGFB, CDKN2A, TOP1, PDPK1, TOP3B, IGFBP2, CCNA2, ATF2, NOG, HMGB1, EFEMP1, HTT, ERBB2, NGF, GSS, CEBPA, SIRT1, APP, SIRT7, APOE, HELLS, MXD1, COQ7, PDGFRA, MT-CO1, BCL2, RPA1, RAE1, BUB1B, GSTP1, IL2RG, MAP3K5, WRN, HSPA1B, CDKN2B, MYC, ERCC4, PCMT1, SUMO1, SNCG, MED1, PRKDC, BDNF, LEP, ERCC1, IGF1R, PTEN, NFE2L1, BAX, UBE2I, ELN, CNR1, EEF2, VCP, DDIT3, INS, RAD51, PTK2, CACNA1A
Column: 43587_2025_886_MOESM3_ESM.xlsx-Table_6_Gene_sets-GenAge

Genes (1100): SLC13A1, CDKN2AIP, JUN, AKT1S1, SMURF2, H2AC4, IGFBP3, ISG20, H4C2, MT1E, CDK2, PYCR1, WNT16, CISD2, SOD2, EEF1E1, BMI1, AKT1, RET, HBP1, RICTOR, CCND3, RNASEL, MPEG1, RAC1, SFPQ, CYP1B1, POLG, MMP14, BAX, SLC16A3, TXNIP, PTTG1, STK38L, SOD1, CKB, HSPB2, SRC, MED1, MAP3K5, R3HCC1L, SUZ12, SLC39A3, E2F1, ATM, H3C7, UFM1, IGFBP7, HSD17B2, CBX4, LIMS1, ARPC1B, SLC25A45, IKBKB, ANAPC16, TOP3B, PTPN11, C14orf93, ITGB1BP2, ZNF564, SMAD4, SLC30A10, FBXO31, HK3, ANAPC11, FCGR2A, NOG, SNAI1, MAPK8, TFDP2, TACC3, GNG11, SIN3B, NRG1, SOX5, H2BC5, E2F2, MXD1, H2BC11, MYC, CTSS, IVNS1ABP, KDM4A, HIVEP1, GFAP, TP63, SUPT5H, MAMDC4, ZNHIT1, LDAF1, PML, TMEM59, LCAT, SARAF, NT5C, SLC39A2, EP300, TNFRSF18, MDM4, ARL6IP4, H2AC7, CLIC4, ERCC3, HSPD1, FGFR1, KCNA3, ANAPC5, BLVRA, H2AJ, LEO1, ING2, ADCY5, MORC3, SMPD1, STAT3, CEBPA, BUB3, PTEN, GH1, PPARG, SHC1, SLC23A3, BCL6, SRSF4, ABI3, HSPA8, H2AC20, TSPAN13, UBA52, ARHGAP1, UBE2I, PIK3R1, ELMOD1, PPARA, TRAPPC12, PDLIM1, EED, S100A11, KAT5, ERBB2, C7, ATOSB, MCL1, ANAPC10, VWF, ICAM1, SRSF7, H1-1, PCMT1, STK40, APEX1, CALR, TLR3, THBS1, GPN3, H2BC3, MATK, CCN2, BRAF, H3-3B, COL1A1, UVRAG, ASPH, TES, RBBP7, TP53BP1, H3C11, RHOB, H2AC14, H3C2, SOCS1, SERPINE1, HMGN2, LAPTM5, ATG3, H3C8, TSPYL5, TFAP2A, ID4, ETS1, H1-0, KAT6A, H2BC1, CDC27, KL, LGALS3, MAD2L1, S100A4, PTGES3, CPEB1, COL10A1, IGSF3, ANXA5, MAPK11, TNFAIP3, HAUS5, CAT, ERCC4, SIM2, PMCH, ISG15, KIAA1671, H2BC15, RPS6KA1, TP53, MAPK1, RBM10, MAP2K3, THOC6, PTPN1, SIRT3, BCL2L2, CDKN1B, SMARCB1, BSCL2, ERRFI1, TMCO6, TMED10, AURKA, LIMA1, PRKCD, AGT, MGST1, RABGGTA, IGFBP4, H1-3, GSTA4, SREBF1, MAGOH, ANAPC1, H3C14, PCGF2, BRD7, SLC39A4, CDKN2A, NANOG, CREBBP, SPI1, RECQL4, DNAJA3, GRB2, CETP, PBRM1, TERT, PIK3C2A, NEK6, COX7A1, ID2, TAP1, ZNF354A, CGAS, NDRG1, ATF2, NEURL3, CTC1, TNRC6B, HPS5, SPRTN, NME2, HDAC1, NRM, NUP62, ZBTB12, AGPAT2, EMD, MAP4K4, MAPKAPK3, EP400, CDC16, H2BC13, CCNE2, CXCL2, EEFSEC, NKIRAS1, CDKN2C, SERPING1, NEK4, TOP1, MLKL, DDB2, SMC6, NDUFC1, TNFSF15, EGR1, STK11, GABARAP, NEK1, FZR1, H4C9, ULK3, CEBPB, PRMT6, RNF2, MSRA, AXL, MSN, IL7R, TBP, RIGI, TXN, KDM6B, IL6ST, TNFRSF10C, RPA1, SENP7, H4C1, STUB1, RSL1D1, IL3, SMAD3, LRP10, GPR155, FOXO1, GATA4, ELN, RAF1, H2BC14, PLXNA3, LEPR, NTN4, H3C1, RB1CC1, SRSF1, H2AZ2, DYNC2I2, STX3, ESR1, RAB13, ERCC2, CATSPERG, TFDP1, MECP2, USP1, SST, BGLAP, H2BC4, ZFYVE1, CHPF2, BDNF, ARRDC4, RPS6KA6, UBB, FGF23, VENTX, SUN1, ANAPC2, UCP2, ANAPC15, HESX1, DPY30, POU5F1, HCST, CENPA, ALOX15B, HBA1, BLCAP, LEP, KLC1, COL1A2, STAT5A, SLC10A3, FASTK, H3-3A, CDK18, APOL3, HDAC4, MAPK9, GBX2, H2BC6, IFIT1, VTN, GUK1, SRPX, CIP2A, H4C11, ATG14, SRSF2, PCNA, NR3C1, XAF1, H2AB1, SYK, MAP2K2, JUND, ING1, NR2E1, C1QC, SOS1, RBX1, TRA2B, XRCC5, PPP2R5B, ZDHHC12, PMAIP1, LGALS9, IRS1, H2BC8, IRS2, GDF11, CXCL14, PNPT1, OVGP1, GRK6, TPP2, TERF2, AKR1B1, S100A6, GSN, GMFG, ZBTB7A, TAF1, PDIK1L, FH, HSP90AA1, CBX8, TERF2IP, PSMB5, GHRHR, ZNF628, CDKN1A, KSR2, SENP1, NOX4, NDUFA12, CDC50A, HLA-G, FGF21, MAPT, PDGFB, PLCG2, PAPPA, HJURP, TGFB1I1, ME2, NPM1, HOXB7, KDM5B, ITPKB, NCOR1, RRAS, H2BC21, LRP2, ADPGK, F3, PRDX1, MYLK, UCHL1, DDIT3, APP, SFN, ATP5PO, DLX2, MNT, ZKSCAN3, DEK, TPRG1L, H4C13, UBE4B, MAGOHB, DUSP16, IGF1, CD82, GRN, HSPA1A, FLT1, SLC16A14, ERCC6, ERCC5, NGF, TFAP4, IRF7, NFKB2, HIRA, MRPS24, ALDH3A2, H2AZ1, PLAT, CDC42, H1-5, FILIP1L, MLH1, DBN1, DHCR24, APOC3, TCF3, YWHAZ, LYZ, MVK, PIK3CA, DCLK1, BMAL1, H1-2, PAK4, SIK1, PTK2, PAWR, ABCA8, SMC5, GBE1, CLU, SCMH1, AGO1, CAV1, CCL3, YAP1, SERPINB2, BATF2, BLM, IL33, BUB1B, RPL7A, HSPA2, CDK4, GABARAPL2, MLST8, BAG3, SIRT6, EHMT2, H2AX, GMPR, FEN1, KCNJ12, DNAI3, CBX2, CCNA2, TOLLIP, TRAP1, IL32, ITGAM, MXD4, SQSTM1, TGFB1, SH3GLB1, PRELP, HTRA2, STAT1, S100B, MMP9, IRF5, NFKB1, FAM234B, PSEN1, GLB1, C2orf42, CD163L1, IGFBP1, CNR1, PDP2, PEBP1, HIC1, C3, CCNA1, UBTD1, JCHAIN, THAP7, H4C8, TRPM8, HERC5, WWP1, H3C12, SLC13A3, POU1F1, IL1B, RGL2, EGF, RPS6KA2, BMPR1A, RASA3, DDA1, TMSB4X, SENP2, PTCHD4, RAE1, RBL2, H2AC19, YBX1, PPM1B, HELLS, EIF5A2, BRAP, ATG4A, IGFBP6, SCOC, PSTPIP2, SMG1, THAP6, ZMIZ1, TECR, TSPAN12, P3H1, TNF, AFF4, ZNF148, CLIP1, OASL, UBE2C, SELENOH, MCRS1, STK32C, BMP2, RBBP4, NUAK1, DUSP3, PARP1, MAP1LC3A, ADCK5, OPTN, DYNLT3, CTF1, H1-4, HBG2, SPARC, TPR, ZMAT3, FN1, NUDT1, RSPO3, ANP32B, APOE, ID1, CREB1, EHF, MMP1, AR, DIO2, TNFSF13, ATG10, ITSN2, WNT1, MINK1, GCLM, GPX1, BTN1A1, PDHA1, LATS1, ATG5, MIF, SPIN1, COL17A1, MXI1, MAPKAPK5, PDCD4, MDH1, MAGEA2B, IFI27, ACADVL, MTOR, TPCN2, NCSTN, TWIST1, POLB, RAD52, GSR, CCND2, ZNFX1, XPA, POT1, HOXC4, BTG3, ATF7IP, MAPK10, MAPK12, HMGB2, MAP4K1, PPM1D, G6PD, NOL3, ARG2, TRNAU1AP, CBX6, ANXA3, CBX7, PPARGC1A, ZNF277, TP73, HEPACAM, H3C3, ADAMTS5, PRKCA, MOB3A, SIN3A, IRF3, SMCO3, CDC25B, UCP1, MAP3K3, USF2, MAP2K1, BCL2, H2BC12L, TNFSF13B, GNS, BACE1, CCN1, RAB31, RBL1, TYK2, BRCA1, CCNE1, AOPEP, H2AC8, POLD1, ATG16L1, SOX2, PIK3CB, ALG6, PIM1, H4C12, SAMD9L, H2BC17, ZNF2, PIK3C3, H4C6, IGFBP2, IL2RG, IL2, MAPK7, PSMD14, MME, C1QA, NBN, PDGFRB, PDCD10, PEX5, NRF1, RELA, ATG13, CHEK2, AAK1, TINF2, TMEM87B, CDK2AP1, MYD88, ETS2, PEX19, VAT1, IGF1R, H4C14, PROX1, WFDC1, CDC26, COL3A1, DHPS, MAPK14, CAVIN1, ATG12, ERCC1, IFNG, ADIPOR2, VEGFA, APTX, FOXO4, LMNA, CTNNB1, SORBS2, FOXM1, PIAS4, PLOD1, PMVK, FOS, POLA1, PDGFRA, H2BC9, TAC3, PPP1CA, LMNB1, RUVBL2, CZIB, SOD3, EEF2, ATF3, PCIF1, SDHC, KANTR, FOXD4L1, SRF, PLK3, CLDN1, NTAQ1, PLAU, MAPKAPK2, BRCA2, BHLHE40, TMEM217, PCK1, RFPL4A, EFEMP1, CTNNAL1, RPS27A, PCSK6, IGF2, CHMP5, CXCL1, NINJ1, NOTCH3, NFE2L1, MT-CO1, CDK7, DERL1, SNCG, MMP3, ASF1A, IGFBP5, H3C15, HNRNPR, TNFAIP2, BLOC1S3, GSS, HDAC3, INS, JAK2, CCND1, RING1, EGFR, B2M, OTX2, HSPA5, H2BC12, BECN1, PHC1, PATZ1, H3-4, SPP1, UCP3, ATG7, BCL2L12, YPEL3, HNRNPM, VAMP8, HNRNPA1, SGK1, PLA2R1, GABARAPL1, PIK3CG, DGKA, NCOR2, LAMP2, PEA15, GCLC, HRAS, GFY, H2BC7, A2M, MOV10, IL1A, HTATIP2, CDKN2D, ULK1, PRKCH, HDAC2, MARCHF5, FXR1, SNCA, MAGEB6, PSMD11, IPCEF1, CACNA1A, ZNF490, GPX4, SP1, RND3, LITAF, RAB5B, CSNK1E, MDM2, GHR, IL6R, H3C6, FKBP8, AMBRA1, H3C10, CD44, UBE2E1, LAMP1, HMGB1, ZFP36, GOT1, NGFR, SNRPA, EPOR, PRKDC, P4HA2, ME1, HBG1, EPHA3, XRCC6, RNF213, IFI16, GABBR2, APOD, TNRC6A, MAP1LC3C, POFUT2, RUNX1, TRPV1, UGT2B15, GSTA1, APOL1, EZH2, IFNB1, RAPGEF4, KMT2A, CCDC34, VASH1, VIM, H2AC18, DGCR8, CDKN2B, TRIM35, DHRS7, DUSP6, HAUS4, BAK1, TAF13, ACLY, FAS, PIK3R5, RASSF3, C1QB, VCP, SIRT7, B4GALT7, UBE2S, RGN, MAP3K6, CCDC174, TOP2B, LIMK1, HMGA2, SUMO1, WRN, SLC4A4, ZNF674, SIRT1, ROMO1, ATR, UBE2D1, COQ7, AGO4, HSPA9, SIX1, EFCAB14, BLK, IFIT2, AGTR1, ENDOG, MRE11, RAD21, AKT3, EEF1A1, TBX3, NFE2L2, MAP2K7, GTF2H2, EIF2S2, PDPK1, TRIM28, FCGR2B, H2AC6, HSPA1B, NDN, WNT2, SOCS2, TERF1, EWSR1, HBS1L, ERCC8, ITGB4, CLOCK, CITED2, CDKN1C, KRAS, H4C3, JCAD, RNF111, PDK1, OPA1, CHEK1, H4C5, RTEL1, PHC3, CDHR4, MAP2K6, WT1, SPOP, HSF1, DHX9, TOP2A, NADK, CCDC85B, H2BC10, RAD50, PRPF19, GSK3A, ESM1, CREG1, C18orf32, PIN1, HIF1A, ECRG4, RBM14, IL24, AIFM1, PON1, CABIN1, CRYAB, ABL1, GHRH, FOXO3, UQCRC1, MAPK3, GSK3B, MAP3K7, RUNDC1, RB1, NSMCE2, NFKBIA, PTGS2, NPC2, GPNMB, CDK6, PAM, ERF, SLCO2B1, PROP1, SLC9A7, FBXO5, KIR2DL4, H3C4, SLC39A1, H4C4, DLL3, EPS8, GAPDH, TBX2, MAP2K4, HTT, UBC, DNAI4, CDK1, RPS6KA3, BIRC3, EHMT1, ANAPC4, ITPK1, MAP1LC3B, RBP2, H2BC26, RAD51, DGAT1, E2F3, RAI14, AGO3, SRPX2, IL6, ACD, HMGA1, GCA, CSNK2A1, PKM, CCDC59, MAST1, INSR, CXCL8, CDC23, CSNK1A1, TNIK, STAT5B, GSTP1, PHC2, ALDH1A3, SPIDR, UBN1, IL7, SMARCA4, GKN1, SLC16A7, MT1F, PDZD2, RNF103, C4A, JMJD7, MAX, MAGEA2, CRYZL1, ANAPC7, GBP2, H3C13, CLTB, H4C15, PLK2, TNRC6C, SSTR3, PLA2G4C, TAF6, PTK2B, INHBA, IRF1, APLP1, ZMPSTE24
Column: 43587_2025_886_MOESM3_ESM.xlsx-Table_6_Gene_sets-ASIG

Genes (111): H2BC4, H2BC17, EHMT1, RPS6KA2, ANAPC16, H2BC3, RELA, H2BC8, FZR1, RPS6KA3, H2AC20, CDC27, H3C12, ANAPC1, ANAPC2, H4C13, H4C12, H3-3A, H4C14, H4C5, H2BC5, CDKN1A, H4C15, H2AJ, H2BC13, UBE2C, UBC, ANAPC5, H3C1, ANAPC15, CEBPB, H4C6, H2BC1, H4C11, UBE2S, H4C9, H2BC15, H3C6, RPS6KA1, H2AC4, H3C10, H2AC19, CDKN2D, UBE2E1, H2BC7, EHMT2, CDC16, UBE2D1, RPS27A, CDK6, ANAPC10, CCNA2, H4C2, IL1A, H3C7, H2AZ2, H3C4, CXCL8, VENTX, H2BC26, H2BC11, FOS, H3C14, H2BC12L, H4C8, JUN, H2BC12, CDKN2B, CDKN1B, H2AC7, H3-3B, H2BC6, STAT3, IGFBP7, H2AB1, H2AZ1, MAPK7, H4C4, H4C1, H2BC9, H2AC8, H3C13, CCNA1, MAPK1, UBA52, H4C3, H2AC18, H3C15, H2AC14, NFKB1, CDC23, CDC26, H3C11, ANAPC4, ANAPC11, CDK2, H2BC21, H2AX, ANAPC7, CDKN2A, IL6, H3C8, CDK4, H2BC10, H3C3, MAPK3, H2AC6, H3C2, H2BC14, UBB, CDKN2C
Column: 43587_2025_886_MOESM3_ESM.xlsx-Table_6_Gene_sets-SASP

Genes (498): FOXO3, FOXO1, HBP1, UCP1, E2F1, ERBB2, FOXM1, STAT3, PDGFRA, TXN, ALDH2, PTPN1, RGN, TERF2, CCL7, ADIPOR2, FGFR1, CDKN2A, LMNB1, ADCY4, AKT3, PTGS2, BDNF, AKT1, CAT, HDAC1, PSEN1, PDGFB, RPS6KB1, ARHGAP1, JUND, TERT, LMNA, CXCL6, DBN1, TERF1, GHRH, GSTA4, TBP, TOP2A, HSPA1A, BMP2, RPS6KA5, PECAM1, PTPN11, UBB, ATR, GRN, TNFRSF13C, TAB2, ATF4, H2AX, MT-CO1, SHC1, EHMT2, PDPK1, SLC13A1, RAD51, MAPK3, EEF2, PARP1, MED1, EP300, TNFRSF10C, ADIPOQ, STAT5B, TICAM1, IL2RB, CTNNB1, EIF4EBP1, XPA, GHR, POU1F1, CDC42, EGF, AGTR1, SST, BIRC3, ATF2, CTF1, SIRT7, CXCL2, TNFSF11, PRKACB, APTX, TRADD, TSC1, SIRT6, ERCC3, GSS, IL2, TOP2B, CLU, TNFRSF1B, CDK1, TP63, CREB3L3, PIK3R1, TNFSF14, RPA1, MDM2, SPRTN, PON1, PRKACG, JUN, IL7R, RAE1, UBE2I, GRB2, FOXO4, EGR1, FOXL2, ADCY2, EDARADD, IRS4, PTGES, PRKACA, ENO2, PPARGC1A, ULK1, TCF3, TLR4, TOP1, C1QA, VCAM1, AGPAT2, PROP1, PLAU, ERCC6, AREG, CEBPB, PLCG2, CREB5, KL, NFE2L1, SDHC, RB1, PEX5, CD40LG, FEN1, TP73, TIMP1, UCP3, HIF1A, IGF1, GSK3B, KRAS, SOD2, CREB3, DCTN1, PTK2, CSF2RB, TRPS1, SYK, SESN2, IL6, CREB3L2, PRKAA1, EFEMP1, CEBPA, GDF11, BAK1, TNFSF13B, GCLM, CALR, AKT1S1, CCL4, TNFAIP3, YWHAZ, STUB1, TMEM67, MAX, NFKB1, GCK, BSCL2, SERPINE1, IKBKB, SSTR3, ADCY5, CCL26, IRS2, CHCHD2, APPL1, CXCL12, HSPA8, SOD1, FGF7, PRKCA, FGF21, CREB3L1, GSK3A, BCL10, CREB3L4, NFE2L2, NOG, CCL1, MAP3K14, MYLK, TAF1, FLT1, EMD, GTF2H2, IL1A, CAMKK2, TRAF1, VEGFC, SESN3, SUN1, CBX7, PCMT1, EIF4E2, CD9, GPX4, MAPK14, TOPORS, HOXC4, HTT, NGFR, DLL3, VCP, RORA, S100B, TRAF2, EIF5A2, HDAC3, TGFB1, PDGFRB, GDF15, DLAT, PRKCD, KCNA3, IGFBP2, TNFRSF11B, CDKN1A, IRS1, AARS1, ADH1B, HSPA1B, XRCC6, PRKAG3, ERCC4, PPARA, RET, PPM1D, MYC, PIK3CA, CETP, EIF4E, FBP1, BRCA1, SOCS2, FADS1, ERCC5, BMI1, XIAP, ERCC1, ADCY1, PIK3CD, NR3C1, TFDP1, MYD88, CXCL5, PIN1, RICTOR, HTRA2, RPS6KB2, CCL19, FGF23, CCL13, ADCY7, TNF, CAMK4, IGFBP1, MIF, HSP90AA1, GSTP1, CCN2, GCLC, CCL20, ABL1, ATP5PO, IGF2, PAPPA, IL7, PLAUR, CFLAR, TIMP2, AR, PRKAG1, A2M, ADCY8, MMP3, RFC4, PRKAB1, EHMT1, HOXB7, TRAF3, MTOR, PRKCQ, NRAS, COQ7, PIDD1, HSPA9, TRAP1, HSPD1, BMP6, GH1, SIN3A, APP, PRKDC, UCHL1, ATG13, ATG5, SP1, EEF1E1, CYCS, HMGB2, MT1E, ATG101, BCL2, CSNK1E, TNFRSF11A, APEX1, ADCY9, LEPR, CCNA2, BCL2A1, GSR, GHRHR, IL2RG, APOE, ELN, RB1CC1, IL15, POLD1, CACNA1A, PCK1, PRKCB, SIRT1, INSR, SUMO1, NRG1, ATF6B, PML, KCNAB3, EIF4E1B, HDAC2, HESX1, LEP, MMP7, BUB3, HIC1, TPP2, IKBKG, BLM, STAT5A, JAK2, PPP1CA, INS, PIK3R3, TFAP2A, MMP10, CREBBP, RECQL4, RIGI, CCL3, RIPK1, SQSTM1, MVK, FAS, NFKBIA, CARD10, PRDX1, MAP3K5, FGFR3, BRCA2, WRN, TRPV1, HRAS, ERCC2, CNR1, XRCC5, CDK7, IFNB1, TP53BP1, MAPT, EEF1A1, WNT2, PIGF, GAPDH, IL1R1, PYCR1, MMP1, TIRAP, ADCY6, RHEB, AIFM1, PCNA, BUB1B, MAPK8, PRKAB2, MAPK9, TSC2, SNCG, HGF, TRIM25, BMAL1, CD14, DGAT1, ADCY3, IGFBP3, ATM, NGF, AKT2, CXCL8, SIRT3, CHEK2, MSRA, GRIA2, BTK, MXI1, PSAT1, BCL2L1, NCOR1, MMP2, PLCG1, ZAP70, STK11, HSF1, GPX1, MMP14, FOS, CREB1, TOP3B, NFKB2, CISD2, ENO1, CCL21, IGF1R, PIAS4, MAP3K7, NBN, HELLS, NLRP3, VEGFA, UCP2, EGFR, CLOCK, ESR1, PTK2B, ERCC8, MMP13, RELA, CDKN2B, ADIPOR1, POLA1, DDIT3, PRKAG2, EPS8, RACK1, HK3, PIK3CB, POLB, RELB, PIK3R2, ITGA2, AXL, PTEN, IL1B, SERPINB2, RPTOR, POLG, CXCL1, NUDT1, EPOR, ADH5, BAX, SESN1, RAD52, LRP2, MMP12, TRAF6, BIRC2, PMCH, TAB1, CD55, PRKAA2, ZMPSTE24, NCOR2, HMGB1, PPARG, MLH1, TP53, TNFRSF1A, MXD1, APOC3, IL6ST, ALDH9A1
Column: 43587_2025_886_MOESM3_ESM.xlsx-Table_6_Gene_sets-AgingAtlas

Genes (520): IGFBP3, ELL2, GABARAPL1, DPYSL4, WDR26, ZFYVE1, NABP1, CCDC9B, TRIM22, MMP3, TGOLN2, SLFN12, MFGE8, BTG2, LOXL2, GM2A, ITM2B, SPATA18, TCTN3, KIF3C, PRAF2, GFPT1, TM7SF3, C19orf18, WFS1, NXPE3, MANSC1, LMCD1, TGM2, NDRG1, TMEM35A, IFI6, TIMP2, LACC1, STAT1, PLXNA3, MAP1LC3B, ISCU, PRPS1, PAMR1, GPNMB, ANTXR1, YPEL5, PLPP4, BRI3, GPER1, MFSD11, KRTAP1-5, TSPAN13, PDCD1LG2, SLC44A2, ATP6V0C, CAVIN4, DUSP3, TMEM217, TMEM45A, PIP4K2C, CLIP3, GASK1B, ATP6V0A4, AHNAK2, CD163L1, PCYOX1, SLC25A45, MFSD1, TUBG2, PCDHB8, ANO10, GINM1, FNDC3B, PAPSS2, NRBP2, F3, LAMC1, CERCAM, C1orf198, SIL1, IPO13, LRPAP1, HLA-B, STYK1, MAN1B1, ENC1, SNPH, GRN, MAST3, EFEMP1, PLAAT4, H4C8, ATP6AP2, PIK3R3, CCNG1, CPPED1, PHTF2, ITFG1, CTSD, ETV7, SLC25A4, MGARP, KCTD16, CAP2, ADAM19, FUCA1, GRINA, DNAI3, IFIT2, OSTM1, SERPINI1, LMOD1, CRYL1, TNFSF10, SCUBE3, PSG6, PSG4, RRM2B, FNDC4, SAT1, P4HA2, REEP5, PCDHB16, SERINC3, ITGA2, AKR1B1, ANGPT1, SAMD9L, ZMAT3, IRAG1, HHAT, TBC1D9, MAPRE3, PGM2L1, IDS, COL8A1, EMC7, FBXO32, SVIL, ZBTB20, TAF13, CCN2, VKORC1, ATG4A, TIGAR, CPA4, ATP6V1A, GLMP, TLR3, TGFB2, SGIP1, SPARC, SAMTOR, GOLGB1, PDK2, CREBRF, CTSB, PLAT, CNNM2, P3H2, ABHD4, DYNLRB2, SLC25A20, DAGLB, BPGM, CREG1, RAB6B, P2RX5, TMEM59, SCG2, TPM1, PSG2, ATP6AP1, SQOR, PRSS23, RBM24, CTSA, MPC2, SGSH, ZNF582, SERINC1, CMYA5, OGFRL1, DCBLD1, TOB1, PLSCR4, GAS6, CITED2, TANGO2, ARL15, TNFRSF10D, RNF11, AMPD3, H1-2, EDN1, HEXB, H2BC21, NCKAP5, LRRN3, TAPBP, WNT5A, FBXO6, PLCB4, NIPAL3, ICAM1, DUSP6, EDEM2, GDE1, ANKRD1, MANBA, NBEAL1, FTH1, PAM, ITGAV, GLS, MCOLN1, PRRG1, NAP1L5, PRICKLE2, LPCAT2, COQ10B, ATP6V0D1, ARF4, MAP3K7CL, SLC17A5, GPR155, PODXL, C5orf46, PSG9, ATOSA, CLN8, SLC46A3, LIPA, SIPA1L1, KLHL24, MXRA7, AHCYL2, UBE2H, MMP12, DHRS3, STC2, LRP12, GNPTG, SLC16A3, CTSF, BAIAP2L1, DNAJB4, TAP1, APH1B, CDKN1A, DHRS7, CAV2, DPP4, IFIT3, TPM2, JMY, IGIP, FOLR3, PRNP, CYFIP2, RAB11FIP5, FZD8, TIMP3, PSG7, CD81, TMEM47, PLA2G15, DHRS1, USP53, RIOK3, IFI27, ATP6V0E1, SAMD12, ARMC9, CYP2U1, MCFD2, CYB5D2, C3, ABCA3, HERC6, SLC43A2, ADIPOR1, TXNIP, FRMD6, SEMA3C, PIK3IP1, TMEM9B, C11orf96, TSC22D1, BTC, APP, PERP, STC1, MDM2, SLC35F5, H2BC5, DUSP10, LRP10, ANXA4, DIO2, ADAMTS5, ZNFX1, NTN4, TNFRSF21, PSG1, MASP1, SARAF, PEA15, PSTPIP2, HTRA1, POMGNT1, OPTN, IGF2R, SAMD9, HDAC9, TM2D1, INPP5D, LRP1, PPP1R3C, NEXN, RIGI, COX7A1, SELENOM, PLOD2, SLC31A2, EDIL3, RRAS, CRYAB, CD36, NPDC1, MAMDC2, LUM, DYNLT3, FBXL20, SYT1, ZBTB4, SH3PXD2A, ACYP2, CYB561A3, DKK3, DNAAF11, PIGZ, MAN2B2, FRY, CDKN2A, DNAJB9, SYNGR2, TMTC1, ATP2B4, GBA1, ZNF610, RIMS1, APOL2, FAS, SEMA6A, CNN1, CBX7, VAMP2, CCND1, LMBRD2, SCD5, ULBP2, CDC50A, ASAH1, FAM43A, ADAM23, MYOZ2, TMEM127, WDR47, TMEM106B, TMEM178B, PLEKHA1, HAGH, CPQ, GALNT5, GPR137B, GPC1, LAMB2, MYLK, RIN2, SORT1, SESN1, LIMCH1, NPC2, ISG15, STX12, APLP1, OPN3, ARRDC4, FAXDC2, RAB40B, ATP6V1G1, SERPINB2, ZFAND5, NAP1L3, ATP10D, ARMCX3, COBLL1, DNASE1L1, RHBDD2, CALCOCO1, THBS1, SLC1A1, H2BC12, KIAA0930, EPAS1, PTPRM, ARHGAP29, ANKRD29, KCNJ2, IFIH1, DDAH1, BLCAP, UCHL1, CALD1, KCTD4, PINK1, FAM219A, ATOSB, GABARAP, TANC1, CHPF2, TBC1D19, STS, PLA2G4C, MX1, PCNX1, TMEM131, RHOU, MRAS, LOX, LINGO2, TPRG1L, TP53INP1, FILIP1L, AK3, IFITM3, OTUD1, PNRC1, FLNC, SMPD1, IFIT1, CYSTM1, DNER, GDF15, KIAA1191, MLLT11, DAB2, TRPV2, AOX1, FAT1, TSPAN11, H2AC6, PREPL, SMURF2, CYB5R1, FGF2, RNF103, CDKN2B, PCDH10, SUGCT, CDH10, MEST, PGRMC2, ANGPTL4, DGKA, SOX4, ARHGEF37, SULF1, SYNGR1, HSPB8, UBR3, PSG5, DDA1, DDB2, CTSZ, CLDN1, COXFA4L3, BSDC1, PLOD1, NUAK1, SELENOW, DRAM1, SLC9A7, INA, ITGB5, GADD45A, PGAP3, SLC20A2, SP110, ORMDL3, MXI1, FHL1, L1CAM, ARHGEF3, VPS41, SHC4, CXCL10, RAI14, GLRX, PTPRK, EPHA4, PLXDC2, NCSTN, PCDHB2, RND3, IGFBP7, TNFRSF10B, FANK1, IGFBP5, TVP23B, RETSAT, KCNMB4, SULF2, GLB1, ITPRIPL2, KCNN2, SERINC2, MXD4, HEG1, TMBIM1, FN1, CCND2
Column: 43587_2025_886_MOESM3_ESM.xlsx-Table_6_Gene_sets-SenUp

Paper: PMC12176644 (part 1 of 2)
